Source: Rummagene, which extracts columns of genes from supplementary tables. Genes are given as human symbols even where the study used another organism, and not in the table's order.

Genes (20): CDX2, CTCF, EGR1, ELF1, ELK1, ELK3, ETV1, FLI1, FOS, FOXA1, GABPA, IRF2, JUND, MEF2B, MEF2C, MYB, NFIA, NR3C1, TF, ZEB1
Column: 41467_2023_36559_MOESM7_ESM.xlsx-Supp_13_Fig_5d-Data_13_Regulon_scores_for_the_top_20_centrality_TF-regulons_in_the_three_B_cell_clusters

Genes (21): BCL6, CTCF, E2F6, EGR1, ELF3, FOS, FOXP1, GATA1, IRF1, JUN, KLF16, MAFG, MAFK, MEF2B, NR2C2, SCRT2, SNAI2, SP1, SP2, TBX21, TF
Column: 41467_2023_36559_MOESM7_ESM.xlsx-Supp_13_Fig_5d-Unnamed_7

Genes (21): CDX2, E2F6, EGR1, EHF, ELF1, ELF3, ESR1, ESRRA, ETV1, FOS, GABPA, GATA2, GATA4, HNF1A, HNF4A, IRF2, KLF16, MEF2B, NFKB1, TF, ZEB1
Column: 41467_2023_36559_MOESM7_ESM.xlsx-Supp_13_Fig_5d-Unnamed_14

Genes (5): CCR7, CD3E, CD4, IL7R, SELL
Column: 41467_2023_36559_MOESM4_ESM.xlsx-Supp_data_2-Supplementary_Data_2_Curated_marker_for_cell_cluster_annotation_in_CITE-seq_case_study; 41467_2023_36559_MOESM4_ESM.xlsx-Supp_data_2-Unnamed_1
Caption: cell clustering performance of DeepMAPS on ten scMulti-omics datasets, including three multiple scRNA-seq datasets (R-bench-**1**)  Supplementary Data 1-2 and 4-6

Genes (5): CCR7, CD3E, CD8A, IL7R, SELL
Column: 41467_2023_36559_MOESM4_ESM.xlsx-Supp_data_2-Unnamed_4
Caption: cell clustering performance of DeepMAPS on ten scMulti-omics datasets, including three multiple scRNA-seq datasets (R-bench-**1**)  Supplementary Data 1-2 and 4-6

Genes (4): CD3E, CD69, CD8A, ITGAE
Column: 41467_2023_36559_MOESM4_ESM.xlsx-Supp_data_2-Unnamed_5
Caption: cell clustering performance of DeepMAPS on ten scMulti-omics datasets, including three multiple scRNA-seq datasets (R-bench-**1**)  Supplementary Data 1-2 and 4-6

Genes (8): CD19, CD27, CD38, IRF4, PECAM1, SDC1, TNFRSF17, XBP1
Column: 41467_2023_36559_MOESM4_ESM.xlsx-Supp_data_2-Unnamed_8
Caption: cell clustering performance of DeepMAPS on ten scMulti-omics datasets, including three multiple scRNA-seq datasets (R-bench-**1**)  Supplementary Data 1-2 and 4-6

Genes (6): CD14, CD68, CD86, ITGAM, ITGAX, LYZ
Column: 41467_2023_36559_MOESM4_ESM.xlsx-Supp_data_2-Unnamed_10
Caption: cell clustering performance of DeepMAPS on ten scMulti-omics datasets, including three multiple scRNA-seq datasets (R-bench-**1**)  Supplementary Data 1-2 and 4-6

Genes (19): CCL2, CCR2, CD14, CD163, CD274, CD68, CD80, CD86, CSF1R, CXCL10, CXCL11, CXCL9, FCGR1A, FCGR3A, ITGAM, LYZ, MARCO, STIM1, TGFB1
Column: 41467_2023_36559_MOESM4_ESM.xlsx-Supp_data_2-Unnamed_11
Caption: cell clustering performance of DeepMAPS on ten scMulti-omics datasets, including three multiple scRNA-seq datasets (R-bench-**1**)  Supplementary Data 1-2 and 4-6

Genes (7): CD3D, CD4, GZMA, GZMB, GZMK, IFNG, TNF
Column: 41467_2023_36559_MOESM4_ESM.xlsx-Supp_data_4-Supplementary_Data_4_Curated_marker_genes_for_cell_cluster_annotation_in_scRNA-ATAC-seq_case_study
Caption: cell clustering performance of DeepMAPS on ten scMulti-omics datasets, including three multiple scRNA-seq datasets (R-bench-**1**)  Supplementary Data 1-2 and 4-6

Genes (9): CD3D, CD4, EOMES, GZMB, HAVCR2, LAG3, PDCD1, TIGIT, TOX
Column: 41467_2023_36559_MOESM4_ESM.xlsx-Supp_data_4-Unnamed_1
Caption: cell clustering performance of DeepMAPS on ten scMulti-omics datasets, including three multiple scRNA-seq datasets (R-bench-**1**)  Supplementary Data 1-2 and 4-6

Genes (5): CD3D, CD8A, GZMA, GZMB, GZMK
Column: 41467_2023_36559_MOESM4_ESM.xlsx-Supp_data_4-Unnamed_3
Caption: cell clustering performance of DeepMAPS on ten scMulti-omics datasets, including three multiple scRNA-seq datasets (R-bench-**1**)  Supplementary Data 1-2 and 4-6

Genes (9): CD3D, CD8A, EOMES, GZMB, HAVCR2, LAG3, PDCD1, TIGIT, TOX
Column: 41467_2023_36559_MOESM4_ESM.xlsx-Supp_data_4-Unnamed_4
Caption: cell clustering performance of DeepMAPS on ten scMulti-omics datasets, including three multiple scRNA-seq datasets (R-bench-**1**)  Supplementary Data 1-2 and 4-6

Genes (5): CD86, DCX, HLA-DOA, HLA-DQA1, ITGAX
Column: 41467_2023_36559_MOESM4_ESM.xlsx-Supp_data_4-Unnamed_5
Caption: cell clustering performance of DeepMAPS on ten scMulti-omics datasets, including three multiple scRNA-seq datasets (R-bench-**1**)  Supplementary Data 1-2 and 4-6

Genes (8): CD14, CD274, CSF1R, CXCL10, CXCL9, FCGR3A, ITGAM, LYZ
Column: 41467_2023_36559_MOESM4_ESM.xlsx-Supp_data_4-Unnamed_6
Caption: cell clustering performance of DeepMAPS on ten scMulti-omics datasets, including three multiple scRNA-seq datasets (R-bench-**1**)  Supplementary Data 1-2 and 4-6

Genes (7): BACH2, BCL2, CD19, CD79B, FCRL2, FCRLA, MS4A1
Column: 41467_2023_36559_MOESM4_ESM.xlsx-Supp_data_4-Unnamed_8
Caption: cell clustering performance of DeepMAPS on ten scMulti-omics datasets, including three multiple scRNA-seq datasets (R-bench-**1**)  Supplementary Data 1-2 and 4-6

Genes (10): BCL6, CD19, CD79B, CDK4, FCRL2, FCRLA, MKI67, MS4A1, PCNA, TK1
Column: 41467_2023_36559_MOESM4_ESM.xlsx-Supp_data_4-Unnamed_9
Caption: cell clustering performance of DeepMAPS on ten scMulti-omics datasets, including three multiple scRNA-seq datasets (R-bench-**1**)  Supplementary Data 1-2 and 4-6

Paper: PMC9944243
